Paper: PMC12854873
Gene lists read by software from the paper's tables and supplementary files (Rummagene). Names were converted to human gene symbols, whatever the organism studied; row order is not kept.

Column: mmc3.docx-1-Node_Predicted_mRNA
Genes (10): TP53 TERT CDKN2B FGFR1 FGF2 EGFR FBXW7 PIK3R1 PTEN BMI1
